Paper: PMC5318160
Source: Rummagene, which extracts columns of genes from supplementary tables. Genes are given as human symbols even where the study used another organism, and not in the table's order.

Column: elife-20214-fig2-data1.xlsx-Figures2a-c-Gene_Symbol; elife-20214-fig2-data1.xlsx-Figures2d-f-Gene_Symbol
Caption: the ‘all conditions’ dataset, that is, the column indicated with black. Data source files: **Figure 2—source data 1**  Source data file for generating panels in Figure 2.DOI: http://dx.doi.org/10.7554/eLife.20214.004
Genes (136): NPAS2 NUDT10 BCL2A1 LONRF3 KIAA0319L MTR ABLIM1 LRTOMT ZNHIT6 BANP FAAH2 PAIP2B PIK3IP1 CCR7 NR1D1 EPHX2 PPIL2 ZNF414 ZFTRAF1 IL1B KIR2DL2 WDR74 KLF9 DHRS13 ZNF746 CLIC3 TIGD3 IL6ST STAT3 AGAP4 SCAP AVIL TBC1D20 NXF1 DPEP2 FKBP5 CAPRIN1 TMUB2 MAL ROCK2 STMN3 PER3 WRAP73 MKNK2 FOSL2 ERGIC1 TSC22D3 ZNF589 PCM1 TRIB1 SLC25A19 PISD CD22 TXK YKT6 LEF1 CWC25 SLA MPZL1 ZGPAT ZBTB16 STX11 TMEM69 CIRBP SFI1 HSPA1A WASHC1 SYTL3 CLEC4E UBA52 ABHD5 AKAP1 MRNIP TEF THRA RAF1 RBM5 ABHD16A DUSP1 SLC35H1 KIR2DS4 RCAN3 ZNF33A TLE2 TRABD2A ECHDC2 PDE7A SLC37A1 VSIR IL11RA RBM3 CRY1 HSH2D TAGAP SMAP2 CEP68 PHF14 IL13RA1 TPCN2 RTF2 DBP ANKZF1 PER2 TUBGCP6 DAAM2 CELF6 TCF7 BMAL1 RHOB GNG2 HNRNPDL TSHZ2 PQBP1 BIN3 SLC26A11 ABLIM2 DDIT4 ZNF397 AP3M2 NR1D2 PER1 NOL4L EEIG1 CTRL HLA-E ZNF783 ZBTB4 STARD3 NELL2 PAGR1 NCR1 TPST1 PCED1B CLOCK SIRT1 FBXL20

Column: elife-20214-supp1.xlsx-1A-GeneName
Caption: 4, for temporal profiles of genes in the previously reported phase marker gene sets; **Supplementary file 1A**  Comparison of phase marker lists.(A) Correlation r values and relative rank of correlation value for genes in phase marker lists. Maximum correlation for a gene is based on the maximum correlation between the temporal profile of a feature targeting that gene and a cosine wave. Temporal profiles were constructed independently for each condition and across all conditions. Rank of a gene is based on the distribution of maximum r values for a specific condition. Columns in the file; (A) Probe name; (B) Gene Symbol (or probe name if no gene is assigned); (C) Binary values identifying a gene as present (1) or absent (0) in the list of genes forming the molecular timetable model generated here; (D) Binary values identifying a gene as present (1) or absent (0) in the list of genes forming the model of (Lech et al., 2016); (E) Binary values identifying a gene as present (1) or absent (0) in the list of genes forming the model of (Hughey et al., 2016); (F) Binary values identifying a gene as present (1) or absent (0) in the list of genes forming the Zeitzeiger model generated here; (G) The maximum correlation r value of a gene across all four conditions used in this study; H) The maximum correlation r value of a gene in the condition ‘sleep in phase with melatonin’; (I) The maximum correlation r value of a gene in the condition ‘sleep out of phase with melatonin’; (J) The maximum correlation r value of a gene in the condition ‘total sleep deprivation, no prior sleep debt’; (K) The maximum correlation r value of a gene in the condition ‘total sleep deprivation, prior sleep debt’; (L), (M), (N), (O), and (P) provide the ranking of the correlation r value in the corresponding condition(s) of columns (G), (H), (I), (J) and (K) respectively. (B) Comparison of gene lists derived from different phase marker models and/or analyses. Genes identified in at least one of the gene lists discussed in this work (as indicated by the key within the file). A value of 1 indicates presence in the list, a value of 0 indicates absence. (C) Features (probes) and corresponding gene symbols for the one-sample PLSR model. (D) Features (probes) and corresponding gene symbols for the two-sample differential PLSR model.DOI: http://dx.doi.org/10.7554/eLife.20214.021
Genes (137): CRY2 DPEP2 ZNF414 MAL TBC1D20 RBM5 PDE7A CD22 NR1D1 PAIP2B NR1D2 PER1 FBXL20 TCF7 NELL2 LONRF3 TPCN2 PHF14 TPST1 RCAN3 TXK PCED1B WASHC1 ZNF783 STX11 SIRT1 AKAP1 BCL2A1 ZBTB4 HSPA1A UBA52 CTRL TRIB1 RBM3 ANKZF1 TSC22D3 MKNK2 PAGR1 ZNF746 KLF9 AP3M2 IL6ST RHOB IL1B MRNIP TMEM69 CELF6 NOL4L PER2 SLC35H1 DHRS13 TAGAP SLC25A19 MPZL1 DDIT4 HNRNPDL TIGD3 CEP68 STMN3 ZNF397 DUSP1 MTR ROCK2 ABHD5 SFI1 RAF1 NXF1 ABLIM1 BIN3 WRAP73 TMUB2 KIR2DL2 ZNF589 VSIR FOSL2 IL13RA1 FKBP5 HLA-E NPAS2 CAPRIN1 TEF SMAP2 RTF2 DBP ABHD16A CCR7 AVIL ZBTB16 GNG2 TUBGCP6 THRA PQBP1 PPIL2 NCR1 TLE2 EPHX2 TSHZ2 NUDT10 YKT6 KIAA0319L SLC37A1 CRY1 KIR2DS4 SLA ZFTRAF1 ZNF33A SCAP WDR74 PISD ZGPAT IL11RA SLC26A11 BMAL1 AGAP4 LEF1 ECHDC2 CWC25 EEIG1 PER3 ERGIC1 CLEC4E CLIC3 STARD3 PIK3IP1 PCM1 BANP CLOCK DAAM2 ZNHIT6 SYTL3 FAAH2 LRTOMT TRABD2A CIRBP ABLIM2 STAT3 HSH2D

Column: elife-20214-supp1.xlsx-1C-Unnamed_1
Genes (65): RABGAP1L SPATA6 FLT3 NUDT3 TRIM13 TXK CYP51A1 CTSC RBM3 MED23 IL1B TMEM79 DUSP1 TLR2 UBE2C FOSL2 CITED4 NCR1 HSPH1 CLIC3 MYBL1 NOL4L AVIL GZMB DAAM2 NR1D2 GHRL PPP2R2B RSRP1 FGFBP2 MKNK2 PER2 FGF9 PPIL2 TNFSF4 ZBTB16 AHNAK SLC8B1 APCDD1 CCND3 EMP1 ZNF397 CD1C DYNLL1 LDLR SH2D1B HNRNPDL CEACAM1 GPRC5B TMEM63A FKBP5 UPB1 PARD6A C1orf21 SMAP2 TSPAN4 IL13RA1 PER1 MIA EIF4E2 IL6ST DDIT4 PIK3IP1 C19orf25 BCL2A1

Column: elife-20214-supp1.xlsx-1D-Unnamed_1
Genes (64): ZNF397 MED23 KIR2DS4 CCT6B DHRS13 NMUR1 DYNLL1 TLE2 NOL4L NR1D2 APCDD1 RSRP1 NUDT16 SPON2 CCND3 IL1RN IL1B UPB1 PIGL MIA KLRF1 SPATA6 TLR2 RBM3 WNT10A HSPH1 FNIP2 FLT3 SMAP2 TSPAN4 DMRTC1 PER3 KLF9 ZBTB16 TXK CTSC KLRD1 DDIT4 PARD6A ABI2 IL13RA1 GFOD1 CLEC4E CD1C MKNK2 TAF8 TSPAN14 GDF11 GHRL CITED4 TMEM63A CLIC3 PER1 FKBP5 PER2 KCNE1 DUSP1 ADAMTS1 CD83 AVIL AHNAK NCR1 FGF9 GZMB
